Paper: PMC12394097 (part 1 of 5)
Source: Rummagene, which extracts columns of genes from supplementary tables. Genes are given as human symbols even where the study used another organism, and not in the table's order.

Column: 12672_2025_2630_MOESM1_ESM.xls-table3-DIFFMETH
Genes (1219): TCN1, TBC1D5, CLDN16, CD1E, DPPA2, DLG2, ITGA6, HNRNPF, SERPINI1, CAB39, MRI1, UPF3A, TECTB, PLSCR1, MALL, CCL26, PI3, EMILIN1, GAL3ST3, ADORA1, ISM2, KHDRBS2, HYAL4, SLC1A6, PRLH, ARL13B, THNSL2, POLR3D, IL1RN, TRIM63, TTLL2, KRTAP20-1, GRM8, ADGRG1, KRTCAP3, CFAP107, GSDMC, DDX56, CFLAR, KRTAP8-1, PDE6B, FCRL4, OR6A2, AOC2, IL36R, TPO, FCN2, NPFFR2, MUCL1, RBMXL2, KRT4, OR5V1, FRZB, EPHX3, TAAR2, CD163, FGF6, MYT1, TRPM8, PLTP, CATSPER1, RUFY3, CSRNP2, RASIP1, LRFN3, DPYS, RFESD, ZNF556, SYT3, HCN4, FAM193A, GNRH2, DCC, TMEM132D, IGF1, GK2, RASL10A, F10, CCDC27, NECTIN4, ZFP42, SLC6A13, XYLT1, CSNK1A1L, AOC1, HBB, MS4A1, ALDH3A1, PHOX2A, MAPK10, NOX3, EDN2, HNF4G, NRXN3, KANK2, AOC3, CD1C, DLK1, SCRG1, IFNLR1, ACTRT2, SH2D4B, PXT1, RELB, NAF1, PTPRJ, SPOCD1, TSLP, IFI27, MTURN, FGF22, ABHD16B, KRTAP17-1, SNAPIN, ODAPH, TBX21, IL20RA, OR8B8, PPP1R16B, TMPRSS6, NLRP10, SLC22A12, UCN3, TXN2, SH2B2, SEMG2, FGF1, PGCKA1, TCOF1, CACNG3, LCK, FFAR2, FILIP1, MOS, RHOBTB1, BPIFA1, CD33, ABTB1, CRP, PNMA8A, LCP1, TRIM29, OLFM2, SLAMF7, MASP1, UNC5D, IL37, CTCFL, TNS4, GALP, CD226, STK38, GAMT, SLC6A12, COLEC11, PCDH15, NEURL3, CTSG, CST6, TREM1, EOMES, BSND, MCEMP1, TIMCC, GJA10, NRXN1, INA, SERPINB7, OTOGL, OPRPN, ADRB1, CABS1, SDR9C7, AMPD1, PLCE1, CMTM5, ICAM2, MSR1, LAD1, C4BPA, SEMA4A, FIGNL1, FGD2, SLPI, PTPN6, HAUS6, SLC26A8, UNC45B, DEFB125, ARNT, ANKRD33, VCAM1, SLC13A1, VSTM1, PGLYRP1, TMCO5A, SYNE4, S100A8, TAGLN, SNRPD1, DCTN1, EDARADD, LSAMP, FRMD1, CACNG5, SYNE2, ARHGAP42, CNMD, PNLIP, SIGLEC6, CDH12, TOP1MT, IYD, PAK6, LACRT, ACTA1, CARTPT, GP2, GJA5, C1orf210, TOM1L1, CACHD1, TCIM, GPR142, HSPA12B, COQ3, SCGB1D1, ASGR2, ESRP1, HBQ1, CACNA1H, SORD, SLC2A13, HCRTR1, ASB17, SCN4B, SPOCK2, ATP8A2, COL3A1, POU2AF1, MS4A5, KLRC1, PTF1A, CCL7, DKK3, C16orf78, PISD, CRYBB3, GDPD4, BACH1, KRTAP19-3, ACTN3, GAPT, GPR39, JAKMIP3, CES5A, KIF12, GSG1L, SCNN1B, DEFB118, ZNF80, GRM6, LMNTD1, ENPEP, SLC2A5, PRSS21, ADGRA1, SLC24A2, OBP2B, CST5, UGT3A1, SLC6A11, HOXD10, AGXT2, TGM5, CKM, IL9, ODF2, HAPLN2, SLC22A6, GABRA6, SCN7A, GFUS, UBE2V2, ADRA1A, KRTAP13-4, ATP1A3, PLXNB1, TBX20, AKR7A3, FOXS1, MMP7, NRM, GRM2, MGAM, SLC38A10, DTNBP1, KRT73, MS4A15, SLC39A5, SLN, EDNRA, GJD4, DLGAP4, CAPG, BBOX1, PPP6C, FAT2, IMP4, NINJ1, KRT8, DDR2, SEMA6B, SLC47A2, ARHGEF19, CCN6, CAPN2, PATE1, SNRPN, CDCA3, SOX30, H4C6, CRYGC, MS4A3, CLIC6, IL7R, ARHGAP15, NMUR2, FBLN7, HLA-DQA2, ELAVL4, KRT26, RWDD2B, GFAP, ECRG4, RETN, LEFTY2, SLCO1C1, KCTD17, TMEM177, ABCC9, LHPP, CLDN18, KLF11, PITPNA, ASAH2, ENPP2, CCKAR, MS4A6A, ST6GALNAC1, MAPK4, SOX1, EHF, CDH20, PF4, CD28, SPRR3, SERPINA10, TRIML1, LAMC2, CDH9, FNDC5, NID2, BNIP3, RCVRN, MOGAT2, PLD1, CCDC185, GRB7, HIF3A, JAK2, IL1R1, NEFH, KCNJ15, SHANK1, IL17F, H3C12, GZMM, CABP5, PRICKLE2, CD1B, OTOA, TAAR5, KLC3, KCNJ11, PDZK1, KLK11, VDAC1, SYNGR2, SPAG6, GLRX2, IL16, NR1I3, HPS1, AIM2, PGLYRP2, KRT9, ABCA6, CNTFR, TRAPPC12, PRR5, SFT2D3, PCBP3, VWA5B1, ELMO3, KRT25, TRIM15, PKP1, MAPK13, TUBB6, CIMIP1, OR10A4, CA6, PKP3, SLC25A39, DEFB132, KCNA1, NUPR1, CBFB, GPATCH1, GREB1, IFNA14, ABRAXAS2, MS4A2, TAOK2, ZNF572, CLDN8, SPRR2A, TOGARAM2, CAB39L, FFAR3, CD1A, CASP10, KALRN, HTATIP2, SLC3A1, CCDC81, GAL3ST1, LEP, USP29, LVRN, ELF5, CD4, NAT2, SLC16A3, CYP11B2, SYT8, FCN1, TAC1, METTL22, RIMBP2, CPQ, TTLL7, USP54, CFTR, ASGR1, SERPINB2, GATAD2B, CLEC10A, TMPRSS9, CLCA1, FDCSP, PLEKHA6, ENTHD1, EXOC3L1, CNKSR1, FGF18, C4BPB, CDH4, PSMB2, SOX14, STATH, MCM5, ARHGAP32, HOXA2, GAST, ATP6V1G3, C1QC, ADGRE1, CDK14, PPDPF, LMAN1L, POP1, PLEKHS1, CA3, SPRR1B, MMP17, TCP11, KRT38, PDE4C, CSF3R, UTS2, FANCG, CYP2B6, DHX32, SLC16A8, KLHL36, GLI2, UTS2R, SERPINE2, FAIM2, LYSMD4, TNFRSF25, LCE1B, RSPH9, TREML2, CIMAP1D, FOLR2, TTLL11, GRM4, TET2, CNR1, PRSS58, CTHRC1, SLC52A3, PRSS50, LIF, SPG7, RGS1, SYT2, NUCLEOLIN, SGCG, LCE4A, TMEM200A, GPR55, NANOS1, ENTPD8, KCNAB1, MUC7, OVGP1, SERPINA6, ANK1, LGALS12, EIF2D, PRX, SNX31, FCRL3, CGA, SFN, DSE, CHRM1, FMO3, PDLIM1, ISL2, ANPEP, TEK, FAM107B, CTSK, CLDN4, MORF4L1, CCDC9B, WFDC11, AKNA, BCL11B, CBLC, FXYD4, GCNT4, RNASE1, DDR1, DEFB129, PCDH8, LGALS8, PRLHR, PF4V1, ATXN3, PDLIM2, ADGRD1, CNOT6, DMRT3, RETNLB, IFFO1, ASB4, NPY, CRYGD, RRM2, ACTL8, CDH24, UMOD, EPX, OR1A1, CCDC116, STING1, HEPACAM2, GCKR, PGPEP1, CD5L, CYP4F22, PRSS27, CDH8, QRFPR, TRHR, ITGB6, PPP1R17, SNTG1, PIP5KL1, TMEM268, CLEC4E, CBLN4, ANKMY1, PON3, DNAJC5B, TNIP3, LAMP1, TMEM156, RIN2, SPATA16, TYRP1, ACRBP, RHOH, OR1A2, PPP2R2C, KRT20, MAPK1, SLC16A7, PKHD1, HMGCS2, FBXL5, VWF, UBE4B, MYEF2, MED13L, MEGF11, HABP2, FXYD3, SLC36A2, ADGRG3, ADGRE3, CADPS, TNF, ZNF536, LIMS1, COX7A1, ELOVL1, SLC4A4, CD300E, OLFM4, NLRP5, TNFAIP2, AMPD3, ANKRD30A, PTGES, TMEM74, PTP4A3, TMPRSS3, CD164L2, NLGN2, CHRNA6, ARL4A, CLCN7, TLR4, MFSD6L, RPL36, CELF2, SLC5A1, CPNE5, SPATA19, LONRF2, CDC45, SCT, GAPDHS, CPO, SARDH, FAM216B, NLRP9, GHSR, PAX4, TMPRSS11F, STAT5A, CP, SLC44A4, LCE2D, DNMT3A, SULT1C4, WFDC1, PIP4K2A, CHST3, MLC1, SERPINB12, CYB5R2, TMIGD2, MARCKSL1, SULT1A2, DNMT3L, CCL13, HDAC1, ENTPD2, LRRFIP1, DEGS1, HMGCL, SLC2A3, AMT, RPL39L, VHL, BICRAL, GTSF1L, DEF8, OR7C2, OCEL1, UBB, RIPOR2, TP53I11, KRT5, CAMKK1, TM4SF5, TRPM6, B3GLCT, IL5RA, ZKSCAN7, ZNF875, PAPPA2, NLRP3, PPP1R9A, CXCL13, ZNF436, OR7A5, ETS2, TNFAIP8, EPB42, VPS51, NGB, LZTS3, PLA2G2D, XDH, SERPINB5, PGLYRP3, AIP, SELENBP1, GET3, OGDH, STMN2, SNX4, TRDN, MYCT1, LCN15, PIWIL1, FCER2, MAS1L, PANX3, LOXHD1, NOTCH4, OAS1, ZIC1, TCF19, IL2RA, SCEL, NLRP12, CHRNB4, CBX2, FAM20B, RAP1A, CYP17A1, PDCD1, NPBWR2, PADI4, FSHB, UNC93A, RABGAP1, CATSPERT, CCL8, HEPACAM, RILPL2, CLDN15, EPB41L3, RUNX1T1, RIT2, FCAR, CPA5, FGG, VAV1, BEST4, ODAM, HTR3A, LRRC7, OPCML, MTMR6, IL23A, FCGBP, FHL2, NIBAN1, PADI3, IPO5, SPTSSB, S100A14, C6orf15, VILL, SULT2A1, ZNF541, HOPX, CHRNE, USE1, CYFIP2, NEK6, AHSP, OLFM1, GCNT3, CPS1, SRBD1, PKN1, PCSK6, RNASE6, ELANE, TFAP2B, OR10H2, WASHC5, DRD3, TINAG, PRRT1, RNF8, DNAJC11, KRTAP11-1, CNTNAP2, SPAM1, SH2D3C, IL18RAP, CPNE9, GIP, VSX1, MTNR1B, ESM1, DEFA5, TXNL4A, LAT2, ITK, MFAP4, CLEC7A, SLC2A10, CST7, TFEC, SGPP2, SNRK, SPTBN2, PRODH, H2AC14, ARPP21, TNFSF8, RFTN2, FOXRED2, KRTAP6-2, CMTM2, C22orf15, CSMD3, RELA, SPDEF, NPAP1, EPSTI1, SLAMF8, SNUPN, AGO4, BARHL2, LYL1, MKRN3, PPP1R3A, FBLN1, GRAP2, MC3R, PTPN5, S100A2, KCNH5, PTGDS, CASP8, MAP2, SLC35E4, CDH17, CHI3L1, CD14, AJAP1, RAP1GAP, ADGRG7, CCR3, G6PC1, HTR3B, OR5I1, NCCRP1, SLC25A18, FYB1, DCAF4L2, ART1, HSD17B2, PTK6, IVL, ZFHX3, GABRR1, SPON1, OR3A3, NCKAP1L, CCL21, OLAH, SULT2B1, KRT13, SCNN1D, PKD2L1, FCER1A, SLC12A1, PPARA, PAX7, FUT2, PLEC, B3GNT3, SLC10A6, TRIM40, SIM1, PRTN3, PTGDR, KRTAP26-1, FAM89A, APCS, RDH8, KSR1, PRKAR1B, LIPH, HTR1D, WNT10B, TNFSF4, PABPC1, PAX8, PAMR1, HPCAL1, CAMK2A, CEBPG, TBX4, CNTNAP4, MEGF10, SCN9A, NFAM1, SYNE3, CDO1, TMEM101, H6PD, TSPAN16, CTNNA3, NOS3, TPRKB, CUBN, ITIH2, SPP1, CYB5R3, C14orf93, INPP5B, MGST1, STC2, P2RY2, NACA2, SMAD2, SULT1C2, NDN, XCR1, GARIN4, SPHKAP, ANXA9, AGR2, SIGLEC11, FOXI1, IL21R, S100A12, FSHR, SOST, CCDC88B, SF3B5, CYTIP, HTR3D, TARBP1, CARD10, TNNI1, CALCB, DEFB119, ADAM29, PHYHIP, TOR4A, ACOT11, IFI44, CRISPLD2, RORC, CAMK2N1, FZD9, TEX264, HLA-DPA1, SULT1B1, CMBL, SLC67A1, EVI5, GFPT1, LY96, NSD2, PNLIPRP1, CFH, SLC10A2, GRIN3A, ACTL6B, ZNF619, MSLN, KIRREL1, NDUFS5, KCNA3, CBFA2T3, SLC25A33, MAPK15, ASB5, HEYL, ADCY10, SEMA3B, NTM, RIPOR3, ZNF678, NPTX2, TTC9B, SIRAL2, C8orf34, ENG, AGAP1, AQP10, ABCB4, SIGLEC12, GDF3, RIPK3, PITX2, SYNDIG1, OR51E2, GNA15, IRF5, SEMA3E, SEC14L3, TRPV3, H4C4, KCNJ9, HMGN1, GHDC, CPEB4, TMPRSS11B, GAD2, GBP1, VAMP8, DCN, LYPD5, GDPD5, USH2A, SPRR2D, SACK1F, GPR26, TMEM184A, A1CF, H1-1, LDB3, LILRA4, FCRL1, DYNLT5, FCGR2A, S100A4, XPNPEP1, GPR137, NT5C2, SLC39A12, FKBP9, ADORA3, CCL2, NKX6-2, ARHGDIB, PON1, PGK2, EXOSC2, OTX2, FAM135B, PROZ, ZFP41, CREBBP, KRT6A, HOXA7, VSTM2L, MEOX1, TRH, GABRD, ISG20, CPA4, CCDC80, BTC, COL11A1, RAB34, HAAO, RINL, GNAS, RASSF7, CHST13, CCL1, NHP2, PDPK1, NODAL, TSC2, CALB2, ARHGEF15, GRIP1, HOXD12, LCN2, IL17A, RGS4, OR7A17, MAP4K2, CYB561D1, HLA-DRA, RHAG, HDHD3, KIF5B, PCK1, ACER1, HEMGN, SLC15A3, C1QA, ZNF532, SPACA1, SLC36A3, KRT19, KRTAP19-5, AKT3, TBC1D1, APOA5, IFNGR2, ALDOB, LYZL4, ADRA2B, MAPRE1, CTLA4, DNTTIP2, MYF5, IL36G, CLIC3, LTF, KRTAP22-1, TMEM71, LRRC15, SPACA7, DHRS3, TREM2, RAX, PTPRN, S1PR4, CLEC2D, MUC5B, SVOPL, GRM1, RASSF6, SMCP, ATP4A, TJP2, TRIM69, TNFRSF9, C7, FAAH, UNC13D, POLR2D, A4GNT, C1orf87, LRRC25, MAP1A, CCNP, NPRL3, IGFBP1, EMILIN3, HNF1B, NEUROD6, KIF3B, GCSAML, C11orf16, MAT1A, ATP5F1D, TBC1D13, CLDN11, STMN4, BTNL2, KIFC2, SOCS2, GALC, DRD4, MXI1, TBP, SPARCL1, SLC15A2, GPR62, H3C6, VSX2, DLC1, DAPP1, ITGA8, EBI3, ELOVL3, PDILT, SRGN, ETNK2, CEP85L, SLITRK1, MUC17, ZFR, GPR157, PRKAG3, CCL11, CACYBP, MARK2, PAEP, RBM15B, ALOX12B, RNASE3, PFKM, C3, RTKN, ACOX2, PLA2G2E, CSTA, GGT6, VAMP5, TP63, POMC, TMEM52B, GRIK2, TERT, ZNF107, LIMS2, MBL2, ADGRA2, NDUFAF6, ANGPT1, SERPINA3, NLRP8

Column: 12672_2025_2630_MOESM1_ESM.xls-table4-DIFFRNA
Genes (1054): DDI2, SSX1, F8A2, TMPRSS12, IL21, SLC18A1, OTOS, IFNL3, NLRP10, KLK13, SPACA5, RDM1, DLX1, SPAG11B, SPINK8, LELP1, CDCP2, MUC21, GPR15LG, ABCA12, TTC6, PSCA, SOWAHB, DMRT3, FAM163B, BEND2, DYTN, LOC102723407, HSPE1-MOB4, CYP1A2, S100A14, TMEM45B, LAD1, CHAT, MUSTN1, SYNGR4, SLC35D3, IL22RA2, BPIFB3, MBD3L1, SLC6A14, TRIM43, PGBDF, MAL2, RBMXL3, SERPINB5, AP1M2, OR8D1, LCE1C, HOXC13, APOBEC1, KLHDC7A, TEX101, AMELX, PHGR1, OR52D1, PDZK1IP1, SRMS, OR1I1, HBG2, OR9A4, OR1F1, FAM47E-STBD1, CTRL, PPIAL4E, NIPAL4, OR10A3, GRHL3, SACK1C, KLK7, NT5DC4, CLCA1, SACK1A, NPSR1, B3GNT3, MAGEA1, SPACA4, RDH12, MMP13, EXD1, RTP2, ARSF, VPREB3, KLK12, CT45A1, SACK1E, HNF4G, RGS9BP, FGF21, GUCA2B, MCIDAS, ABTB3, LRRC9, SPDYE11, CXorf49, TCL1A, OTOP1, DNAJC25-GNG10, PTGES3L-AARSD1, KRT5, EPS8L3, ELF5, LGALS9C, HPGD, TACSTD2, OR2AT4, HNRNPCL2, CGB2, OR56B1, LIX1, FUT3, PRLH, GSC2, SULT2B1, BTG4, TGM7, SLC39A2, TBX10, FETUB, C19orf84, PNLIP, LCN1, BPIFB4, RPEL1, ADAMTS20, RHCG, SIX3, HS3ST6, RPS4Y1, SPINK4, GGTLC3, PADI3, SBSN, RAD21L1, CST5, KLK15, CYP11B2, TMPRSS15, PFN3, ANKRD34B, OPN1LW, HNRNPCL4, SLC13A2, CSF2, PGLYRP4, MTNR1A, USP9Y, MAGEC2, OR10AC1, CCL1, POTEG, SCNN1B, HTR3D, SFN, KRTAP4-1, MUC15, CELF6, ZNF679, OR8G3, OR13G1, HNRNPCL3, PRDM13, CEACAM5, SLC15A1, MEP1A, HOXD13, SETSIP, TP53AIP1, RPL36A-HNRNPH2, OR9H1, RFPL1, RASSF10, SPRR3, CNGB1, MYH4, PRSS54, C5orf52, TGM5, KRT80, CACNG5, GKN1, THEM5, DND1, CT45A10, KLK5, NMU, A2ML1, ELAVL4, CORO7-PAM16, IFNL2, INS, NWD2, LINGO4, PENK, CNFN, OR7G2, PRDM9, OR51I1, CNTNAP5, DEFB123, MT1H, GOLGA8T, IAPP, FSTL4, ITIH6, C19orf33, DDX3Y, ZAN, SPINK1, IL36B, SDC1, INSL4, SCGB2A1, GJB2, CLDN6, SMR3B, RBPJL, WDR83OS, OVOL2, TBC1D28, CIB3, FGF4, USP17L2, GOLGA8S, STRA8, KISS1, OR4D1, C6orf15, CCDC175, GLP1R, OR2B6, ADCY8, TFAP2A, BPIFC, NANOS2, OR2L3, CRISP1, ABHD16B, DMP1, ALOX12, PLA2G3, SULT1E1, AVPR1B, SSX5, RNF223, RTBDN, EDN2, C8orf74, ACTL7B, CRYGB, FOXI1, CLDN22, DEFA1, CNPY1, EIF1AY, OR51B6, CTXN3, DRGX, CYP11B1, MMP20, SLC35G3, SLC5A1, SGCZ, CTXN2, BARX2, LKAAEAR1, TRHR, SPRR1B, GCNT3, BLID, SAGE1, TTLL8, DSG3, CEACAM6, PRSS33, ALOXE3, HDGFL1, FAM181A, FAM3B, PDX1, NAT16, PPP1R14D, GYS2, SP8, NPBWR2, IGSF23, TMPRSS13, PKP3, HEPHL1, TMPRSS11A, AMBP, MAGEB3, CLEC1B, WNT3A, OR8S1, PPP1R14C, EVPLL, SERPINB4, CLPSL2, ERVV-2, OR2B11, NKX1-2, TRIM15, MGAT4D, CHGB, B3GNT6, CST1, GPR101, CEACAM16, SERPINB3, OR6J1, GJA8, NXF2B, PHOX2A, TERT, PANX3, TKTL1, OR56A4, FOXE1, SYT8, FAM3D, ENPP7, FGF19, C11orf86, XAGE2, SERPINB7, MYOD1, SLC34A1, MRGPRG, ZNF883, SMIM23, MYL1, ZBED2, CYP4F3, GNAT2, ICAM4, AKR1D1, IRS4, FOXA2, LGALS14, C1orf210, SUN3, TMEM40, PPP3R2, CRNN, TYR, ARR3, PPIAL4A, LGALS9B, POTEI, HTR3B, LBX1, SPDYE17, CSTA, HSD17B3, HOXB13, HELT, GIMAP1-GIMAP5, SUPT20HL1, SLPI, CR1L, IBSP, GUCY2C, DUOXA1, GBP6, GBX1, WFDC5, TMEM82, SPP2, COL17A1, SCGB1C1, TMPRSS11D, TRIM10, OR10H5, MUC5B, CLDN8, MAGEA11, TMPRSS7, C1orf146, C4orf51, OVOL1, SHCBP1L, GAST, KRTAP10-2, NPIPA7, KRT6C, ARL14, SPTSSB, ZNF536, ZIC3, VSTM1, WFDC11, LGALS7B, CFAP107, ALDH3A1, C5orf46, SMIM21, NLRP7, GH1, GRP, OR1N1, SYCE3, RAX, LCE2B, SULT1A4, RBMXL2, COLEC10, MT1HL1, GRHL1, OR2L2, TRPC7, IFNL1, TNFRSF9, TTR, TFCP2L1, OR5AU1, HBE1, OR56A3, FXYD4, LY6G6C, CCL7, CRLF2, ACSM2A, OR2M3, PATE3, HMGCS2, CELA3B, AMER3, C16orf90, CA12, OR6V1, CYSRT1, CLEC2A, FOXB2, POTEC, VGLL1, KRT74, TMEM265, SLC17A1, LHFPL4, IL36G, RAET1L, GPR31, KRT16, LRRC8E, EVPL, CLPSL1, S100A5, IQCF6, S100A7, ACSM2B, PTCRA, ZNF716, KLRF2, CCDC166, NICN1, CLEC19A, OR2AJ1, SFTA2, RNF225, MCCD1, GABRP, CLDN4, SERPINA9, OPALIN, RBBP8NL, KRT38, FBXO47, TNP1, CSTL1, GAGE2A, DSC2, TAS2R1, OR2V1, SCGN, KRT10, KRT39, BIVM-ERCC5, FNDC9, GPR33, OR56A1, RBAK-RBAKDN, DMRTC1, MRPL53, ANXA8L1, DMBX1, PITX2, HOXA13, CPA5, PMF1-BGLAP, ITGB6, PCP4, WNT7B, UPK1A, TGIF2LX, EEF1G, PROKR2, IL36RN, TNFRSF6B, CYP24A1, OR11G2, RNF17, SCGB1C2, KRT14, MAGEA4, FUT6, TSPAN16, TMPRSS11E, DSC3, SLC5A5, TP63, POF1B, ERAS, SYCN, KPLCE, OR2L5, CARD18, KRT23, BOLL, CHP2, ARL14EPL, KRT3, CIDEA, POTEJ, ANHX, EPPIN, PDYN, KPNA7, CPLX3, PRSS38, LRRC52, KRT15, R3HDML, TNFSF12-TNFSF13, OTOG, RAB19, DGKK, PTK6, OR4F16, PDILT, TM4SF5, TMEM278, MROH2A, SERPINA7, FSTL5, XAGE3, PKP1, C10orf53, ZFP42, ATP12A, FOXD4L5, PRSS48, DDT, OR1Q1, FOXE3, HAPLN4, CLCA2, MAL, KNCN, PAGE5, GLYATL2, ALOX12B, GLT6D1, PRSS41, KRTAP5-5, FAM90A26, TMPRSS4, GKN2, GIP, PDCL2, ABCB11, TLX3, BFSP2, CAGE1, DSG1, PYDC1, OR1J1, URGCP-MRPS24, SPRR1A, OR7A5, BEST2, KRT83, CCR8, DMRT1, CEACAM7, MIOX, GJB5, STOML3, MLN, CELA1, ILDR1, DAW1, TRIM29, XAGE5, OR13C2, IFNK, LYPD2, ZFY, IL19, KDM5D, GRAPL, BBOX1, DMRTC1B, PRR30, TRPM8, PPP1R3A, DEFB4A, PRSS8, IFNB1, HIGD2B, GPR25, TLX2, SLC24A5, GP1BB, UTY, ARPC4-TTLL3, FGFR3, KRT9, S100A9, PITX1, OR2AG2, KRT6A, PAX7, COXFA4L3, PAGE1, FOXA1, OR2V2, OR2T8, PRSS22, DEFB126, UBQLN3, LIPK, SERPINB2, DAPL1, SATL1, CKLF-CMTM1, FREM3, C2orf80, OR7A17, GJB6, TMEM184A, SLC22A9, SAP25, PF4V1, PI3, NPBWR1, ACSM4, ARSH, MEIOSIN, S100A7A, ADGB, CFAP126, KRT75, PLA2G4D, PIRT, S100A8, C1QL4, S100A2, RXFP3, MSMP, PAX9, IZUMO2, CCR3, DPPA2, TUBAL3, TSGA10IP, UTS2R, CRISP3, PNMA5, KRTDAP, RDH8, SI, RETNLB, INSL6, OR2I1, TMEM95, CELA3A, BECN2, PSG9, CRYGC, FXYD3, GJB3, SLURP1, OR2A12, DEFA1B, CALML5, OR14K1, FOXN1, KRTAP2-3, GSTA5, TMEM52B, DCD, PRSS55, KLHL1, OR52A1, CLC, EN1, EDN3, CST2, KRTAP5-6, CCL27, POTEM, AWAT1, LGSN, TBATA, TAS2R38, DEFB1, GBX2, SERPINB12, OR1J2, OLIG3, KRTAP5-4, ZC2HC1B, IGFBPL1, HOXB1, SLC6A11, CLPS, KIAA0408, C1orf105, KLK11, RNASE7, ACTBL2, PLSCR2, GABRA3, DSG4, PADI1, SLAMF9, OR1J4, BHLHA9, ROS1, OR10A6, KRT4, ELFN2, PRSS27, NPB, CKMT1A, CIMIP1, TSSK1B, ADCYAP1, C1orf94, CT45A5, PRB3, KCNV1, FGB, LILRA4, BPIFA2, KPRP, PRR35, CDC20B, SPATS1, RHAG, CD24, MAGEB6, XDH, GSDMC, MCHR2, SCGB1D1, TRIM43B, AGXT, HTR2C, OR7C1, PRR23A, TEKT1, SMYD1, APOC4, KRT78, MDP1, PLEKHN1, IGFL2, GOLGA8J, ZIC4, CSAG3, ALDH3B2, CACNG7, RXFP4, RNF212B, DAZL, CCDC83, DIO2, AKR1C4, NPFF, ANXA8, SCEL, MMP12, SOX21, IL12B, MOGAT1, LIPN, RPS10-NUDT3, CSAG1, CPA1, GPR87, ISL1, EPGN, CD200R1L, RAET1E, LMX1B, G6PC2, NKX2-5, NRN1L, MYOZ2, LHFPL5, KLRG2, GNG13, EFCAB9, PPAN-P2RY11, MUC22, LYG2, KCNU1, CRYBA1, CTRC, OR2M4, OR4F29, PMCH, OR6F1, PLA2G4F, SDR16C5, GYPA, EPB42, SPATA45, ZNF750, EDAR, MROH9, OR2T33, RAB25, PCDHA1, UCN3, IVL, NKX2-8, FABP5, LIN28B, LHFPL7, HCAR2, MYH1, FCRL4, CCL17, OR10H1, TNFSF11, ESRP1, EHF, MYBPHL, LCN6, PITX3, SPMIP10, HBG1, GAGE1, CCT8L2, KREMEN2, CST4, CYP4F22, SPRR2A, GPRASP3, KIF4B, SYNJ2BP-COX16, SLCO6A1, ADGRG4, CHRNA9, PLEKHS1, BNIPL, ETV3L, CWH43, HES2, CD1A, GOLGA8Q, EPHX3, CTCFL, GPX2, UGT3A2, OR2A5, SPHKAP, KLC3, CRABP2, CASP14, KRT6B, SPINK5, CERS3, DYDC1, EDDM3B, FXYD6-FXYD2, OVOL3, TBC1D3C, SLC26A3, AMIGO3, GUCA1C, CLEC4G, ANKRD22, TRIML2, IL37, GLRA3, CT45A3, DNMT3L, APOA4, BSPRY, SIM1, MOGAT3, FOXQ1, ASB18, SCGB1A1, ADGRF1, LRRC26, CXCL17, OR8A1, FOXI3, DSP, SPDYE4, CBLC, MAGEA9, TEX11, NCCRP1, CD164L2, LY6D, ID1, ANKRD18B, NKX6-3, DNAAF19, CLDN18, OTP, LAIR2, HMX2, CST9L, IL1RN, AMY1B, TSSK2, CEACAM20, SKOR2, SPAG11A, MAB21L3, NEU2, SDR9C7, FCAMR, KRT13, VRTN, KRT1, HEPN1, ZNF729, ZNRF4, PRAC2, CDSN, PCDH20, AKR1B10, ISL2, OR10A2, GRHL2, PI16, OR7D4, LCE1B, TEX19, HNRNPCL1, SYT4, NCR2, USP17L1, WFDC10A, TGM1, PLA2G2C, TBX4, LPO, SACK1B, CSH2, SPRR2B, PGLYRP2, PGLYRP3, CATSPER4, PRB4, FGF3, KISS1R, GALP, LY6G6F, NPIPA8, FANCD2OS, OR1M1, DEFA5, CA6, C20orf173, NDUFC2-KCTD14, HTR3E, GRIFIN, BANF2, CHURC1-FNTB, RLN1, PIGY, MFAP5, PSG4, OR56A5, SPATA19, RPL10L, FGFBP1, CPXCR1, IGFL1, AADACL3, CST9, IGFL3, IL4, HMGB4, CSAG2, PCDH11Y, OR1L3, C1orf116, RASAL1, CLEC6A, BSND, GDF1, SBK2, NTMT2, SLCO1B1, KRT20, SPRR2G, WFDC8, GPR151, SULT2A1, RHOV, TNS4, UBE2NL, WFDC12, S100G, SFTPA1, UBE2U, NEDD8-MDP1, HBB, ANKRD63, UGT2B11, NOXO1, IFITM5, OR5K2, GRXCR2, KRT32, KLK8, PPIAL4F, GOT1L1, CPA2, AGBL1, CKMT1B, MUC17, MAGEB18, MYRFL, GLOD5, AKR1C8, RAB40AL, TBX20, GFRA4, PLA2G4E, LCN2, HORMAD2, ACTL7A, LRRC53, IL20RB, FGF16, LMAN1L, OBP2A, ANKRD62, ARHGAP40, SLC18A3, CLIC3, COX7B2, SPATA32

Column: 12672_2025_2630_MOESM1_ESM.xls-table5-Unnamed_2
Genes (122): ENGASE, ALAS1, CA5A, XRCC4, CASP9, MNAT1, POLR2G, STAT3, SRD5A3, NAA80, SOS2, ACO1, ST6GALNAC4, F2R, CHST2, ATG4A, AMD1, CALM2, ZAP70, HS3ST3A1, TFDP1, TSC2, CYP46A1, PIGP, CXCL10, SOAT1, XDH, HLA-DOA, METTL6, ALDH1A3, CNDP1, PLCB2, RPL35, NCAM2, SULT1E1, RPE65, JUN, TBPL2, ATP6V1G1, SLC27A5, PSMD11, TRIP6, NT5C2, MLH3, UGT1A10, TUBA1A, NEIL2, GRM5, MBOAT2, B3GNT4, MNX1, GGT7, ALG13, CACNA2D1, FCGR1A, SRM, LSM5, GGPS1, CYP2F1, PEMT, GCK, TAS2R60, BRK1, SUV39H2, CYP2E1, CARS2, AOX1, MAOB, UQCR10, SRPRA, PTGFR, HRAS, CASP10, HS3ST5, RAD54L, CD80, CDH5, ACOT4, CSNK1A1L, GAL3ST1, E2F1, ADCY9, RPE, GALNT4, A4GALT, ENPP3, NMNAT1, PATJ, HES5, SLC25A10, PLA2G15, NPAS2, EFTUD2, ABCA7, CDC16, JMJD7-PLA2G4B, ACP4, ENPP2, HLA-DRB4, GLUD2, PAX8, PIK3R5, LNPEP, DNA2, ACSS2, CCL26, CPT1A, GP1BA, HHIP, DSE, UNC5B, F2, AACS, MPI, QDPR, AFDN, MTHFD2, IDH3B, PDHB, PPCS, STX12, EPHX2

Column: 12672_2025_2630_MOESM1_ESM.xls-table5-Unnamed_3
Genes (140): CD86, MAX, CYP3A5, ULK3, KIR2DL1, LSS, ACE2, PTGER2, CACNB1, NT5C2, EPN3, RAF1, PLXNB2, EGR1, HRAS, XDH, GART, PRKCA, TAF1L, VARS2, F2R, PLA2G15, GLUD2, SLC27A4, MPG, GRM4, GGT1, FN1, PAFAH1B1, AZIN2, SGPP2, POLD1, TNFSF10, B3GALT5, RPIA, POLR2G, LSM5, ZAP70, UGT1A8, GALK1, CALM2, MPHOSPH6, GALNT15, STAT3, GFPT2, ECHS1, ALDH3B1, GP1BB, HPSE, FRS2, GLYCTK, GCK, DOLPP1, DTX3, COL6A2, PTGFR, TECR, AP3B2, CHUK, HLA-DRB5, TNFRSF13C, KLHL13, B3GNT2, UQCR10, PCK2, ALAS2, XRCC3, POLR2H, DLST, PMM2, PAPSS1, AASDHPPT, CASP9, RPL23, CDC7, CD4, POLE4, ELK1, AHCY, B3GALT6, SORBS1, PER3, GLB1, LRP5, IGF1, SLC27A5, ADCY8, TNF, NEUROG3, AKR1C4, GRM5, TNFSF13, HHIP, STX2, ALDH1B1, CALM1, ENPP3, E2F1, PLA2G6, PLCB1, PDSS1, SFN, JAM3, B4GAT1, ST6GALNAC3, NOTCH4, ALPP, EXT2, CA5B, CALD1, PDIA4, GPAM, MRE11, IMMP1L, SRM, CPT1C, PDHB, FZD1, PIGW, PLCB2, CD80, SPHK1, NDUFA5, DARS2, COX10, CYP2E1, NOG, PSMD12, MAOA, ABCG4, ADCY6, SOS2, HLA-DOA, NAE1, STAT4, MAOB, MEF2C, HLA-DOB, CSAD, CASP8

Column: 12672_2025_2630_MOESM1_ESM.xls-table5-Unnamed_4
Genes (152): EXT1, PTCH2, PIP4K2B, ERCC4, RAD51B, EPO, DLST, IQSEC1, AFDN, POLE3, RPS6KA6, ENPP3, ST6GALNAC6, PIAS3, CD86, MTREX, PLCB2, SMUG1, HMGCS2, PLA2G2E, ITGAL, INPP1, GLUD2, LTA, MTHFD2, CAT, RAF1, E2F1, UGT1A10, PRKCB, CD80, GGT5, DYNLL2, IFNA5, HLA-DRB5, ACADS, CA6, TNFRSF13C, ADCY9, AGXT2, MALT1, TFG, UGT1A7, PLPP3, ALPG, ELK4, OR11H4, CXCL10, SORBS1, CCDC6, VWF, PAK3, GCK, SOS2, COL6A3, MANBA, PPARGC1A, PPP3R2, ENPP1, TYR, ADI1, GGA1, SQLE, COX8A, VAMP5, CYP3A5, CALM1, CHPF, STAT1, HLA-DOB, GALNTL5, KLRC3, BECN1, CYP2J2, RPL3, CHUK, LIPG, POLL, MAPK8, RPE, IARS2, LRP6, MAOA, CASP8, PGK2, ALDH1B1, ABAT, RPN1, BAAT, NDUFA5, ABCD1, TYMS, PCK2, REN, HPD, ENAH, BST1, B3GNT2, PMM1, RARS1, ADCY8, GPD1, ST3GAL6, SF3A1, PIGM, SULT1A4, APC2, ALDH9A1, ATP6V1G1, H2BC26, NOTCH3, POLR2E, GFPT2, HPSE2, PTGER1, GSTP1, MLH1, GLYCTK, PANK3, COXFA4, ECHS1, WAS, AKR1C4, CDC45, PGM2, TAF2, CDH3, ALDH3B2, ALOX5, UGT2B28, CACNB2, NCAM1, BUD23, NR3C2, ELK1, HGF, GLA, IDO2, ME3, RYR1, FGF9, GLB1, STAT3, SFN, PER2, TNF, HLA-DOA, CALM2, PTPN11, POLR2H, KRT18, NOTCH4

Column: 12672_2025_2630_MOESM1_ESM.xls-table5-Unnamed_5
Genes (148): BIRC5, DYNC1LI2, CREB3L1, MTOR, TXK, SLC11A1, PRKCB, PDHA1, CS, PGLS, AHCY, TAF4, IQSEC3, GOSR2, HHEX, NDST3, CHUK, WASF2, CYP3A4, PRIM1, ENPP3, GALNT6, IDI2, POLE3, HNRNPA1L2, ENPP1, CCL3L1, HSD3B2, B4GALNT1, TNF, ALG14, PARVA, STAT1, ALDH3A2, RPL3L, PTGER1, GADD45B, CYP7B1, PLCB1, POLD2, HLA-DOA, TAB3, MAN2B1, CHST1, ZBTB16, TSC2, XRCC1, DIAPH1, AMY2B, PIGN, SULT1A3, SARS1, MAOB, CALM2, HGF, GPD1L, GLS2, CACNB3, PPP3CC, FUT9, ACADSB, PATL1, STAT2, OR52W1, EPHX1, POLM, ACADS, SRP9, ADCY8, ACADL, PTPN11, IFNA4, PRKCA, GP1BB, IPMK, KLRD1, CD28, MVK, FZD4, CA2, RAF1, IL9R, NDUFA5, KNG1, CD86, SEPHS1, EGFR, EBP, FBP2, NOTCH2, POLR2E, GGT1, CALM1, UPB1, ELK1, PSMD13, CYP4A11, GALC, UBA6, PGK1, PLA2G10, ABCC12, IGF1, ALDH9A1, CASP7, GDF7, AOX1, PPP3R2, UQCR10, XYLT1, GLB1, UGT1A6, GALE, CA12, GSTT2, PPCDC, COXFA4, LPCAT1, ELOVL5, ALAS2, PTGER4, HLA-DOB, DHFR, FTCD, GAS1, NLGN3, WAS, SNAI2, ALDH1B1, ADCY6, POLR2F, TFG, ANPEP, UGT1A7, CACNB2, DTX3L, PPARGC1A, YBX3, ACP6, IFNA5, CPS1, NBN, GALK1, CSNK1D, IKBKG, GRHPR, DGKZ, B4GALT1

Column: 12672_2025_2630_MOESM1_ESM.xls-table5-Unnamed_6
Genes (156): ERCC3, WNT3A, ENPP1, MAOA, UBE2L6, RAF1, AOC2, DNMT1, PPP2R2D, PRKCA, LAMA1, ARG1, TNFSF12, CALCRL, CYP4A11, FZD1, NCOA4, ITGAL, AKR1C4, PLCD1, PLA2G6, GALE, CD28, GUSB, POLR2F, RFK, RFC1, PDHA1, HLA-DOB, DGKE, CYP3A4, PAPSS2, GSTP1, IFNA4, PIAS3, PPT1, CMA1, PRIM2, NHEJ1, ABAT, PDHB, PRKCB, HES1, VAMP2, SF3B2, CDKN2A, SRP14, UQCR10, CS, GRK3, GGT1, INHBB, GALNT5, CXCL1, SNAP29, TAF7L, HLA-DRB3, SLC12A2, PPP3R2, PTPN11, MAN1B1, CD33, GBA1, CHUK, STAT1, ST3GAL2, CRY1, LPGAT1, ELOVL6, PDHA2, CAT, SSH2, KLRC1, POLR1C, PTGER3, PPP3CC, PFKM, TRIM25, BST1, UGT1A6, PLA2G3, APC2, POLE4, MACROH2A1, TLR9, ALDH1L1, EGFR, ADCY6, FZD6, FN1, IFNA2, IGF1, MAP2K4, CDH4, CLDN1, CYP2J2, CA7, CYP51A1, HMGCS1, B4GALT1, ALDH1B1, CD80, FGF8, CALM1, UGT1A8, ALDH2, PDPK1, IL2RG, POLR2E, SGMS2, PIGS, CACNB4, PLCB1, HGF, F2R, CA4, NOTCH3, GLB1, XYLT1, CHSY3, JUND, ALDH3A2, ABCA1, IGF1R, GAD1, PRPS2, EIF4B, OR5AU1, RPS6KA6, GSTT1, DBF4, MAFA, B3GNT5, CCL3L1, NOTCH1, VARS2, EXOSC4, RPL31, FGB, GGH, PPP3R1, SFRP2, UGT2B28, AGXT2, HADHA, COL5A2, CACNB3, ACADSB, CYP3A5, COXFA4, AASDH, RAD52, NPY, PSMB11, GLS2, PLA2G2A

Column: 12672_2025_2630_MOESM1_ESM.xls-table5-Unnamed_7
Genes (159): VAV1, NNT, MVK, TAS2R42, RAF1, RDH8, ELK1, SHC1, MAGI2, MTHFS, PPP3R1, KRAS, ST6GALNAC5, GSTT2, ADCY7, METTL6, ACOT2, PAK4, CHST11, TUBB4A, PLA2G4A, RARB, ALG3, ADCY9, GALNT16, PLAT, ALDH2, NDUFS7, PNPT1, MFSD8, IFNA5, COL6A1, TNN, GSTZ1, ERCC6, RPL4, HMGB1, ACP3, CCL2, FGF7, CACNG1, RRAS2, LARS1, BIRC3, PRKCB, VNN2, GLUD2, COX7C, GCH1, UGT1A7, PRKCA, AANAT, RARA, BAAT, GBA1, SFRP1, BHLHE41, PMM2, DHCR7, PTCH2, CCL3, RPS6KA6, IFNA2, STX7, FZD4, GRK3, TAF1, POLR2I, SOCS1, BIRC5, IL3, ZIC2, HGF, HYAL3, PRPF19, MAOA, GADD45B, BTC, PCK1, AKR1B10, PGM2, ALDH1B1, PSMA1, NUDT19, SDS, CALCRL, POLD4, PPP3R2, UGT2B28, NEU4, YARS2, DGKD, PPA2, CD80, GRK2, PRKAR2B, HAO1, PIGF, XYLT2, ITGAM, NOTCH1, MAFA, TYR, ACADM, MSH2, GBGT1, PTGIR, KLRC2, HSD17B4, RFXAP, GMPS, RAD51D, FBP2, NDUFA5, CTSA, IGF1, TNF, NOTCH2, ENPP6, FUT9, GGT1, HLA-DRB3, GAD1, POLR2F, CD86, HSD3B1, ANAPC1, TNFRSF8, FXYD4, CXCL1, RIPK2, GMDS, EIF4E, ARG2, JMJD7-PLA2G4B, SEPHS2, CALM1, ARHGEF6, DCTN6, POLR1D, H3Y2, LIG4, HPD, MALT1, PRKX, TAP2, SEC61B, PLCB3, RHOA, B3GNT7, PPP3CC, INHBC, LEF1, ACADL, CDK1, PDHA1, ABAT, GPAM, TYK2
